Gene lists read by software from the paper's tables and supplementary files (Rummagene). Names were converted to human gene symbols, whatever the organism studied; row order is not kept.

Genes (9): ATP1A3 GCH1 KMT2B PLA2G6 PTS SGCE THAP1 TOR1A VPS16
Column: MDS-41-247.nxml-TABLE_2-Gene

Paper: PMC12882037
